Paper: PMC9317563
Gene lists read by software from the paper's tables and supplementary files (Rummagene). Names were converted to human gene symbols, whatever the organism studied; row order is not kept.

Column: cancers-14-03545.nxml--Markers
Caption: through a novel immune checkpoint blockade in association with the conventional treatment actually used (**Table 2**)  Potential therapies in pDC-AMLChemotherapyAdoptive therapiesCD123FLT3TAAImmune therapiesPD-L1CTLA-4GITRICOSTIGITCD47Targeted therapiesMEKBCL2JAK2IDO1
Genes (9): CD22 CD34 CD4 CD5 CD7 CLEC4C IL3RA NCAM1 NRP1

Column: cancers-14-03545.nxml--Therapeutic_Class
Genes (12): BCL2 CD274 CD47 CTLA4 FLT3 ICOS IDO1 IL3RA JAK2 MAP2K7 TIGIT TNFRSF18
